Paper: PMC8209422
Gene lists read by software from the paper's tables and supplementary files (Rummagene). Names were converted to human gene symbols, whatever the organism studied; row order is not kept.

Column: Table1.DOCX-0-Component; fphar-12-690057.nxml--Component
Caption: Click here for additional data file
Genes (8): ALKBH2, ALKBH5, DNMT1, EZH2, FTO, METTL14, METTL3, WTAP

Column: Table1.DOCX-0-Target; fphar-12-690057.nxml--Target
Caption: Click here for additional data file
Genes (12): BNIP3, CARM1, ETS1, FOXO1, HMBOX1, LILRB4, MUC1, PCDH10, PER1, SOX2, SOX4, USP7
